Paper: PMC6177448
Source: Rummagene, which extracts columns of genes from supplementary tables. Genes are given as human symbols even where the study used another organism, and not in the table's order.

Column: 41419_2018_1058_MOESM2_ESM.txt--gene_name
Caption: analysis to investigate the gene expression profile and differential pathways after NTZ treatment (Fig. **2**)  Table S2
Genes (1209): CENPH HNRNPAB GPCPD1 SNRPA S100A3 MDN1 ZNF277 RUSF1 IDH1 IL31RA ASB9 WBP2 MPZ NOL9 NAA38 CEP72 SPX GSDME RCN3 DPF2 CEBPG CTSD FHIP2B SH3BGR HSD17B3 P2RX4 SRRT GPNMB FOXJ2 DLEU7 SHROOM2 GOLGA6L9 SLC3A2 FRMD8 EIF1 SLC35D2 PAFAH1B3 GTF3C5 CFAP36 HLA-E ZHX2 SUV39H2 F2R ARMC1 LAS1L CCNB1 TRPT1 ATG101 DYSF AGTPBP1 SRPK1 CAPG ACBD5 MYNN SLC16A9 SPIB NCAPG BCHE RHOA POLR3D SLC10A3 EWSR1 PWP2 LONRF3 HEXIM1 ARID5A ZNF550 BAG1 DXO AS3MT ENSA H4C14 TRIB2 NRGN PLIN4 KRT7 CENPF NFATC2IP CHD2 CLIP2 HGH1 CACNB1 GET1 PHF1 CCNF NFE2L1 DCLRE1B TACC3 TMEM140 SNX25 MECP2 DRC4 CENPK SNRPF HLA-DQB1 PPIL2 TUBA1A RTL8A TMEM268 DNAJC11 SLCO5A1 SLC27A4 CASP8 BHLHE40 MSMO1 PLAUR MCAM MRPL36 RFLNB LDHA KRT10 GHITM RBBP4 ACTN2 GADD45A UHRF1 WIPI1 UNC5C LTBP4 DNER KRT8 BIRC5 CBFB SMIM15 COL6A2 FAHD1 TMEM181 KLF16 NGEF IGFALS RHOU CIT SLC35A2 RANBP9 ADM2 ERICH2 CAB39L ROPN1 IL20RB LURAP1L TMPO OPTN AURKB NUSAP1 R3HDM4 HIVEP3 CTH HNRNPD TIMELESS WNK4 SMTN CHAMP1 CDC25A TMEM167B STIM1 SERINC2 LRWD1 KLF5 TUBA1C DHX33 YLPM1 LHX2 POLA2 POGLUT3 RPL13 PELI1 MTHFD2 ADGRE3 RPUSD2 SLX4 ISCU ANAPC15 CRELD2 PSMD2 TRIR PCDH10 MAFK DCTPP1 NT5DC2 DDX23 OLFML3 MED31 PAPSS2 LDAF1 NDUFAF2 FANCA RCC2 TLCD2 EGLN1 DTD1 TUBA1B POFUT2 HEG1 LCP1 PHF19 AARS2 BCL3 UQCC6 FAM78B ESPL1 ELAC2 SCAMP5 LIMS1 CBX4 TROAP DOCK6 MED11 NDEL1 TMEM127 PPP2R5B SEZ6L2 MYBL2 CPS1 WDFY1 RTKN CDC45 STX8 RNF113A HSF1 RAB36 FTH1 ADAMTS15 RIOK3 YEATS4 RTTN ST3GAL2 EPB41 S1PR2 GINS2 CNPY4 NUP35 HMOX1 AADAT PABIR2 ITGB1BP1 METRNL IQCE CBR3 TAP1 RSRP1 CDCA8 ZSWIM7 ATP6V1G2 ARRB1 TRIP13 ENO1 ST3GAL1 CAMLG PPIA ZNF697 AFAP1L2 RRM2 SLC6A9 NCBP2AS2 ANO8 WHRN C12orf43 AFAP1L1 RUFY3 KRT14 RPL12 PHLDB1 CENPM SAMD4B PABPC1L VAPB TAF1D CERT1 THOP1 PBK DUSP15 SIN3B PLP1 PPTC7 ACTB DHTKD1 GPAM CNIH2 SHC2 STMN3 KLF11 GYS1 RNF19B RMI1 HLA-A MKNK2 SMC1A FOXRED2 GINS3 SYNGR2 MTRFR DUSP3 AARS1 SPC24 RAB9B LARP6 PAWR TMEM14A CMSS1 ATPSCKMT NFKBIL1 KIF18B LETMD1 CIP2A SLC22A15 NUB1 CYSTM1 MRPS18C ERN1 HNRNPM DBR1 H2AX ADM CHD8 PRTFDC1 OSGEP COMMD4 MCM8 EID1 KIFC1 SYTL5 RGS3 TIPE1 IGFBP5 CSNK2A1 TUFT1 IGFBP3 PPP1R15A RBM10 FBXO9 ALDH7A1 DNAJB9 TOE1 OTUD1 SQSTM1 RBM3 ZNF287 RPS12 TSLP HSPA5 ZNF473 CT45A8 FLYWCH1 NOL3 SHMT1 LCMT2 TBXAS1 LBH ARL8A CLK1 GOLIM4 MRTO4 CTPS1 SPRED1 RAB32 AIM2 C11orf24 SH2B2 ICMT PKN1 ING1 PSMD5 SEPHS1 UNC5B UBE2T GCC1 FTSJ3 FADS2 SLC67A1 ATOSB ZXDB TRMT61B ADGRG1 PCGF1 GRM8 GOLM1 XRCC6 MRAP2 TFDP1 NMB MCM6 TMEM219 LARP1B CYP7B1 CENPT SDC4 KHDC4 TRIM16 ZNF304 DDIT4 GOLT1B PHF7 TRIM51 RACK1 VIT PLD3 KPTN SAT2 POC1A RCOR3 TAF15 ZFP36L1 SMIM29 NCAPD2 MOB4 SMOX FEM1C ZFAND3 NR1D2 ESRP1 POLR3H AMOT SSX4B RGS4 HES7 POP1 CST7 TRMU LCTL IRS1 ARC SLFN5 GGH SPC25 EME1 B4GALNT1 SGTB FZD8 CASP7 RAC3 SLC25A25 PPP3CC ITGA3 EFNA1 IRF7 FLT1 MAP3K8 CRTC2 ST6GALNAC2 RIPK2 DNAJC12 IPO9 RAB21 MAD2L1 SUV39H1 DNMT3B DDX39A CTNNBIP1 SLIT2 SESN2 CDC37L1 SOCS7 CPSF6 HBEGF DRAM2 SPIRE1 RILPL1 ALG8 COL15A1 FREM2 RPL4 MRPL13 KIFC2 KRCC1 CARS1 MIA2 CHAF1A CHMP4C RFC5 ZNF227 TNFSF9 CNTNAP2 SMAP1 CHN1 IQGAP3 NACC1 DTL PTGS2 DYRK3 SNRPD1 EFTUD2 TBCD NUP37 CEACAM19 INSIG1 LYST TICRR SKIC8 LGALS3 PLIN3 TMEM39A APOL6 ZMYND8 APOBEC3B NCOA5 EBF3 USP5 UBE2J1 CTDSPL ZNF185 SMNDC1 LRRC49 MCM2 KRT16 LSR DEDD2 AAAS ZFPL1 USP36 RUVBL1 OGT PIF1 PIM1 C2CD2L FANCL PTX3 BTG1 DARS2 TTC31 CALM3 PLTP NUDT1 SNAPC2 CLN8 BEX4 DEDD DHCR7 FUCA1 SPINK1 SERP1 NUPR1 UMPS NFKBIE CSTB GJB3 TRIB3 APBA1 CTDSP1 ATF3 RSL24D1 XTBD1 HERC2 TM2D2 RARB SF3B3 NFKBIB MOGS ZRSR2 ATOH8 BCKDHB CDCA3 PANX2 GABBR1 TSC22D3 EIF4G1 SEC24A DDIT3 ADAMTS12 COXFA4L2 TCF19 CYREN NCAPD3 KRT81 TRIM36 DNMBP MGAT5B BRAF ADPRM CELSR1 SLPI AGO3 ORC1 EXO1 KLF3 TRIP10 LUZP1 SLC39A7 AVPI1 UFM1 YARS1 CHD7 EIF1B ARSL ISG20 DTYMK PLK3 INCENP PLEKHH3 UAP1L1 KLHL24 OIP5 MRM2 TARDBP LIN7B ALKBH7 JMY NMU MCM3AP NSUN2 C1QTNF3 OSER1 CSRNP1 MANBA PSRC1 H2BC26 CERK TIMM22 NFATC2 EIF5A MRPS16 RSKR FAM20C OSGIN2 CD55 ZNF579 PFDN2 KNSTRN CBR4 KCTD20 UTP14A ETAA1 PAPPA2 YIF1A TCTN2 HMCN1 RNF145 TENM3 ASS1 ZCCHC17 WARS1 ANKRD37 ANAPC2 C21orf58 PLAG1 KRI1 SGK1 TNFRSF6B FANCI AURKA PNRC1 U2AF1 NPC1 APOL1 SYBU BRD4 EXTL1 RBL1 MAEA KDM6B PODXL B3GLCT MLEC UBE2S DHFR TLE1 CHTF8 RAD54L EFR3B TRPM4 CCNB2 MKI67 PWWP2B DYNC2I2 MTCL2 BACH1 LMNB1 CSTF2 UNG BRD8 SKP2 MT-ND5 TNFRSF10B EIF4A2 NCAPG2 E2F2 NECAP1 WRAP53 VPS37D PATL1 DYM CORO1A HNRNPA3 RCC1L NES ZC3H4 TBCEL TEX261 DUT NCAPH BLM SNRNP25 ZFP36 MYO18A MT1X TMEM150A U2AF2 ISG15 IRF1 IRX2 WWTR1 WWP2 KCMF1 RTN4R FOXG1 HNRNPA2B1 PRDX3 ALDH1L2 RTN4IP1 CISD2 ZNF343 ITPR3 TBC1D4 PLAAT3 DNAAF4 RNASEL SSX4 TMC7 FAM3C TPX2 NR1D1 KLF13 TNK2 ZMIZ2 GLYR1 PFAS TRIM25 KIAA1549L IRX5 RNF24 USE1 HMMR CILK1 SLC25A29 AKAP17A TCP11L2 DNASE1L1 COA5 DHX9 MCM5 IGSF3 MORC4 CFL1 ZNF385A PROSER2 CXCL13 NUAK2 SCARA3 SELENOS SLC16A4 TIAM1 MICAL2 EAF2 GABARAPL1 P4HA2 PPP1R10 CNTROB FLCN DUSP10 MED8 SELL CD82 LSMEM1 ZNF347 BIRC3 HADH ILF2 CDC42 NEDD9 RRAGD RCHY1 RPA1 CENPO F2RL2 HMGA1 RAB7B TDP1 TRAIP CNKSR3 TPP1 ZWINT ST3GAL5 PARP1 LPCAT3 INAFM1 DBF4B ZFYVE1 CLIP4 PCNA SPTAN1 TBKBP1 ENC1 PRIM2 ELOVL7 PCDHB6 CTTN PIK3R3 ACAD9 ZBTB34 SRSF9 WDR76 CCNG2 NCAPH2 THAP1 GTF2IRD1 FASTKD3 ARHGAP24 RFNG PTN ZC3HC1 ICA1 LONRF1 EML2 PHC1 ZFAND1 FIRRM RENBP SPRR2D CCT3 QSOX1 ZFAND2A PTPRZ1 DEPDC7 GTPBP2 NSUN4 RPA3 PTCH1 CDC6 AHNAK2 THEM4 SIAH2 MEF2D GEMIN5 SFT2D2 PIM2 SLFN12 FNDC10 MAP2K6 PXMP4 CDT1 UBE2L6 PTPRM ZRANB2 ABCC3 GFPT1 PPDPF NDC1 ATG14 PLPP5 ACP2 KDSR UPP1 HYLS1 RAMACL CSGALNACT1 TUBG1 GDF11 GAP43 REEP4 HAUS8 TRA2B ACKR1 SIK1 NR4A1 IFIH1 MFAP2 CHMP6 RPL36 RIMS3 HBP1 VEGFA PIP4P2 RPS6 UXS1 H2AZ1 BARD1 UBTF CHCHD10 FKBPL ARHGEF2 KIFBP CETN3 CD99L2 H2AZ2 ATP6V0D2 RFC2 SNX1 VAMP2 SURF6 MYH10 SHISA5 ZPR1 GPR108 DNAJC8 SPRYD3 WBP1 CREBRF GNA13 ID3 LIG1 H1-0 TMBIM1 LMNB2 SMARCB1 CDC25C BBLN CCDC137 POLE NOP56 PRKAB2 WDCP GDNF PPP5C MASTL NAP1L4 EEIG1 CDC7 KIF20A DOLK KLF4 XBP1 DUSP1 ARMC10 TPRG1L ARHGEF39 PRPH ELOVL2 DSN1 ESCO2 EXOSC2 OSCAR BNIP1 HECA NXPH4 MELK LYPD6 ZBTB9 CAVIN3 LRIG3 BRK1 SLC25A13 ZNF689 PTPDC1 CAMK2N1 CRISPLD1 FBXW4 PRKDC SFPQ KIF4A CPSF3 CCNE1 DEPDC1B BEX2 YPEL5 HSH2D FUS SNX27 TFAP2C DNAJB2 IER5 SERTAD2 NASP HJURP DCAF10 SNRPB2 TCEA1 USP3 CRACD HMGXB3 TNFRSF11A PNMA5 SPRED2 CCDC107 SKA2 IVD LRATD2 KBTBD7 EZH1 AAR2 SLC25A37 GPRIN1 RTCA JDP2 FANCG RNF44 YRDC EEF1A2 HYOU1 RND3 TMEM177 SRSF3 STK32A PA2G4 RAB6A TYMS TONSL HIRIP3 ATF7 PTPRH CIART SERTAD4 SMG8 KIF24 FSTL1 COMMD9 LPCAT1 CXCL3 NUP188 DMGDH FRY NUP85 MCM4 CAMTA2 LRFN4 NBAS SLC61A1 ASNS NHERF2 PKM HES4 FADS3 NAPB ANO10 CLPB INF2 VDR MILR1 KCTD13 EPHB3 TMEM8B RELB FUBP1 ABHD4 DUSP5 UBC LACTB PATJ ZNF205 PLEKHH2 PCDHB2 FAABTP RPL26 CDCA5 PCNT NDUFB3 MAP3K10 KIF14 KNTC1 ORC6 TPT1 H2BC5 ALDH1B1 COL11A1 MGP BRIP1 BCL2L11 SAAL1 CSTF3 RAN CENPI TK1 OPRD1 COG5 OPHN1 MCRS1 BBS10 KRT86 IREB2 ZNF34 SLC2A3 GTF3C1 QRICH1 MCM7 PGPEP1 MGME1 FNTB RAB29 CDH13 PYM1 WDHD1 RAD51 TBC1D17 CSRP2 ATXN2L HOXB9 FOXR2 SLC38A1 EPHA3 KDELR3 PKMYT1 CYP26B1 SCG2 BLVRB GADD45B ARG2 MCM10 COG2 CD59 RBCK1 TEDC2 ENTPD4 DAAM2 MFSD12 CEMIP2 MID1IP1 SELENOM TOX2 RAB15 SH2D5 DDX56 ARHGEF40 MTBP ZNF598 TRAM1L1 HEY1 CDK2 SLC25A22 RMI2 PRIMA1 STIP1 RANBP1 EML3 RNASEH2A RAB3IL1 NAMPT KLHL28 HCFC1 SMURF1 RECQL4 DLG4 E2F1 RRP7A LCN2 XPOT SACK1G PDE4DIP PAK6 ARRDC3 SEL1L3 TMEM42 SDCBP MACROH2A1 C1GALT1 SGCG TVP23B KIF22 AOPEP ITPKC PIMREG USP25 PRC1 GINS4 NBEAL1 OBSL1 ITGA4 ADGRE5 CCDC71 KHSRP NIF3L1 HK2 ST6GALNAC4 EEF1A1 TNFAIP3 ADNP YIPF2 RACGAP1 MCM3 CT45A10 CDC20 TSHZ1 RAD51AP1 BRI3BP MAGED1 CCNL1 FANCD2 SLC19A2 SLC66A3 ARMCX1 STAP2 HINT3 SLC31A1 ANXA6 IL18R1 SYCE2 SERINC5 BBC3 POLE2 S100P NFKBIA KIF2C ARID3A GLRX2 ASF1B HERPUD1 PLK2 HDAC9 CDCA4 SYNM E2F8 SLC48A1 CLGN OBI1 STARD7 MOAP1 TMUB1 DLGAP4 CARD19 MYADML2 ZFTA KANK1
